Paper: PMC7093645
Gene lists read by software from the paper's tables and supplementary files (Rummagene). Names were converted to human gene symbols, whatever the organism studied; row order is not kept.

Column: fcell-08-00163.nxml--Unnamed_1
Caption: conserved in eukaryotes, it is interesting to note the divergence of many important genes (**Table 1**)  Conservation of selected genes involved in endosome-to-TGN traffickingRetromerTBC1D5SNX-BARSNX3AP-1Golgin-97Golgin-245GCC88GCC185TBC1D23WDR11WASH complexEHD1
Genes (7): SNX3 TBC1D5 EHD1 WDR11 GCC1 GCC2 TBC1D23
